Paper: PMC6756259
Gene lists read by software from the paper's tables and supplementary files (Rummagene). Names were converted to human gene symbols, whatever the organism studied; row order is not kept.

Column: jop-160-2398-s001.docx-2-Gene_name1
Caption: SUPPLEMENTARY MATERIAL
Genes (19): KCNA2 KCNA4 KCNAB2 KCNC1 KCNC3 KCNC4 KCND2 KCND3 KCNH1 KCNH2 KCNH4 KCNIP2 KCNIP4 KCNK9 KCNMA1 KCNN4 KCNQ2 KCNQ3 KCNQ5
